Paper: PMC5106313
Source: Rummagene, which extracts columns of genes from supplementary tables. Genes are given as human symbols even where the study used another organism, and not in the table's order.

Column: v1.xml-Table_2-Gene; v1.xml-Table_3-Gene
Genes (8): PPARG LYPLAL1 PPP1R3B IRS1 GCKR ADIPOR2 PNPLA3 NCAN
